Paper: PMC11729751
Source: Rummagene, which extracts columns of genes from supplementary tables. Genes are given as human symbols even where the study used another organism, and not in the table's order.

Column: TCA-16-e15496-s001.docx-0-AKT1
Genes (9): ALK, BRAF, CDK4, CTNNB1, DDR2, DPYD, EGFR, ERBB2, ESR1

Column: TCA-16-e15496-s001.docx-0-FGFR1
Genes (9): FGFR2, FGFR3, FGFR4, HRAS, IDH1, IDH2, KEAP1, KIT, KRAS

Column: TCA-16-e15496-s001.docx-0-MAP2K1
Genes (9): MET, MYC, NFE2L2, NKX2-1, NRAS, NRG1, NTRK1, NTRK2, NTRK3

Column: TCA-16-e15496-s001.docx-0-PDGFRA
Genes (9): PIK3CA, POLE, PTEN, RB1, RET, ROS1, STK11, TP53, UGT1A1
